Source: Rummagene, which extracts columns of genes from supplementary tables. Genes are given as human symbols even where the study used another organism, and not in the table's order.

Genes (6): C6orf15 CBL PRSS3 QPCT TCN1 CFP
Column: ALZ-22-e71864-s002.xlsx-SupplementaryTableS1-Unnamed_2

Genes (269): PRKCZ IL17REL KATNBL1 PTPDC1 UGCG KCNB1 CCDC88C TNFRSF10A TMEM170A SHROOM3 MAPK11 FABP5 TMEM170B KCNK9 NPBWR1 AHNAK2 RPA2 CWF19L2 MAN2B2 NXN LRATD2 ZNF17 TBC1D2 CENPV MINAR1 AURKB CTHRC1 WDR37 ZNF773 IBTK OLFML2A DGKE ZNF416 ZNF335 PRKAB2 TTLL9 KIF18B PIM3 HLA-DMB ABCA4 RAPGEFL1 RPRML GPR157 KLF11 HMOX1 PDCD1 CEP15 BMF VPS36 TMEM82 CCND2 FBLN5 VAC14 PAFAH2 MANF CLEC14A PCP4L1 NUAK1 PRKCH TTC9 LZTFL1 NID1 IDI1 ZNF696 RASGEF1B SLC12A5 NCR3LG1 MED21 MYO10 DPF3 CCT4 NAP1L4 CDC42EP3 EBF2 TMEM201 VARS1 LDAH ZCCHC7 DNAAF3 CDH1 NUDT14 RPL11 ACOXL VSTM2B TES SACM1L TRAIP MYBL2 STUM OSR1 WFDC2 CCDC6 TLX3 ETV7 PAQR9 ZIK1 CERS5 ZNF354A LRIG1 GAREM1 BMP8B OSBPL7 ZSCAN16 CRH STK17B PRKCE SLC9A8 ADRA1D FOXI2 MRC2 UST HLA-DOA ABHD8 HSPB1 ATR LOX TNFRSF11A KCNS1 SPTA1 MOCOS EMILIN2 NPAS4 MSC TRIL MCF2L TRMT10B TTC38 FLII SOCS2 COX16 ALOX12B KCNH6 ANO8 TRIM58 TEC CIT MYH9 FMNL1 EPHB3 TEX2 C9orf40 TIMM22 ADAMTS20 ZSCAN21 STK17A IGF2R CA8 MAN1A2 BTBD7 PSTPIP2 TMEM181 ELL2 HEXB FBXO32 SELENOW ARHGAP29 MCOLN2 TRPC6 THSD4 ZNF70 RAB4A KIF26A PNKP HCK HOXB2 MCM6 EGR2 KLF10 TBX15 ELK3 MRS2 CNNM4 VGF SUSD1 MAST1 SLC5A5 ELAVL4 CPAMD8 SPATA45 EXT1 SELENOV GNB4 ELOVL2 PRDM2 BAP1 KCNH4 MAGEL2 TMEM160 CD70 BAHCC1 PDGFRA ZYG11A NKX6-1 SEC31B KCNMB4 ALX3 LMCD1 PANK4 FGF18 EXD3 MXD4 CHD5 NIPSNAP1 MIA3 PLCG2 THBS1 KLHL14 MMAA SNTG2 GHR KLF2 CEBPB RPP25 MLLT6 RPS10 SLC6A13 PDSS1 DYNLT5 CSPG4 CDC42BPG MYH10 TASP1 TXNRD1 ELOC RP1L1 RPS6KB2 GALNT11 LEFTY2 KRR1 MBD6 KCNC3 TRIM44 PDGFB TSNARE1 ADARB2 RBFOX3 ERICH1 PLK1 DLX2 DNAJC5 H3C6 SEC22A KLF14 ZNF551 GFM1 RNPEP H3C10 MIS18BP1 GLO1 ZNF256 DDIT4L NIPSNAP3B TWIST1 ARAP1 POLE VIPR1 ZNF814 MKX POU2F2 RPL27 CCDC83 EIF2B2 SH3BP2 LMX1B SPIDR ESCO1 CFAP53 KIF20B PPL
Column: ALZ-22-e71864-s002.xlsx-SupplementaryTableS2-Unnamed_13

Genes (184): RREB1 SKI PRDM13 ZC3H3 CAPN2 TBX18 VPS53 SPIDR H2AJ CEP131 CACNA1C GARS1 WNT5A SORD CPNE4 N4BP1 SRRM4 KLF10 KCNAB2 ELAVL4 ZNF578 LZTFL1 KCNK9 PRPF6 RPL41 NELFCD SPOCK2 DMRTA2 CREBBP DBX1 PPP2R2C ZBTB9 KIF15 CTHRC1 PDCD1 NRIP3 ZNF605 TRIM4 XKR5 ZNF354A MIS18BP1 MYO10 FHL2 ZSCAN18 CDH1 C12orf56 EBF2 LRIG1 KLF14 NKIRAS2 GALNT11 CNNM4 GFOD1 SCAI SPPL2B RPL6 TCIRG1 SPAG6 NUS1 VCF1 ATP1A1 BANK1 VIM HLA-DOA CNTNAP2 ARHGAP29 RPL31 PIK3R5 ZNF814 RACK1 SLCO4C1 CEP295 GNA12 TNFRSF10A HENMT1 RABEP1 CRACR2A FHIT VPS36 SIX6 TRIM44 IMPDH2 HHEX SCAND3 BRD2 IGF2R GNAS TRABD2B MKNK1 TXNRD1 PNKP RPS24 LDAH CREM KLRG2 AVPR1A NINL MC1R TXNRD2 CRH H3C3 GALNT16 ZNF530 APRT TRAIP TCF3 AURKB LYPD1 NAP1L4 COPS9 IGF2BP3 HERC4 TCF21 MIXL1 MRPL34 ERICH1 GBP4 VDR CDC42BPG CIT CENPV SLC6A20 LMX1B SMAD6 OGFOD3 RAB11FIP1 ITSN2 HNRNPF NR2F2 STK17A ADAMTS2 TIMM10B TEC SPTBN1 SEM1 BCL7C ALX3 CDC42EP3 XKR6 ZNF704 LRRC14B HLA-DMB ZNF518B NUAK1 KISS1R NID1 ZAP70 GFM1 RPL23 H3C6 TRIL SPEF2 TUBG2 NPAS4 ZNF70 SH2D3A KAZN ALOX12B TPO B3GALT4 CDKL2 EIF3M RPS18 FOXB1 RPL11 F2RL1 LPIN3 TNFRSF19 PYGO1 ADARB2 HTT TRAP1 ABCC9 RAB32 RBFOX3 MYBL2 GJA3 HIC1 UBE3C FAM110A LGALS3 FHIP2A TRH MGARP
Column: ALZ-22-e71864-s002.xlsx-SupplementaryTableS3-Unnamed_7

Genes (47): GFRA3 FARSB THAP4 ANAPC5 EIF3A ARSK CTXN2 OCA2 MED10 ASXL2 TXNDC15 RBP1 VTI1A SPOCK1 CD180 SHF PAIP2B TTC1 CHSY1 DIP2C ELMOD2 NDUFA10 FBN2 MED21 TMEM132D MYO1E ADAMTS17 GAPT LDHB CCDC92 PAX5 PLXNA1 MICU3 POMGNT2 MOB1B LPCAT1 ABCA1 KIF5C ATP10A ADAMTS16 FIGN COLEC12 ARL15 DOCK3 CPEB1 FOXI3 MYT1L
Column: ALZ-22-e71864-s002.xlsx-SupplementaryTableS4-Unnamed_13

Genes (13): PLEC DNM2 CHLSN TBX1 ADAMTSL2 NR2E1 BARHL2 PSMB9 PCSK6 CRISPLD2 SMCO1 MAD1L1 STMN1
Column: ALZ-22-e71864-s002.xlsx-SupplementaryTableS5-Unnamed_7

Genes (9): GLIS1 NCAPD3 CYP8B1 COL18A1 LEFTY2 TM4SF4 NPHP4 ADCY5 FMN2
Column: ALZ-22-e71864-s002.xlsx-SupplementaryTableS7-Unnamed_13

Genes (15): ADCY5 TTC23 AHNAK2 RGS3 GLIS1 ELOVL1 MUC5B NCCRP1 SLC22A2 SLC5A5 PLCH2 CCND2 SP8 TM4SF4 CYP8B1
Column: ALZ-22-e71864-s002.xlsx-SupplementaryTableS8-Unnamed_7

Genes (52): ZNF597 GLT8D2 KCNQ1 SLC44A2 HTRA1 GPR37L1 ARHGAP20 LDLRAD4 NDUFS2 VSTM5 FAM124B SPMAP1 ARHGEF40 PSMB9 KLC1 RAB3GAP2 MAP3K11 HLA-E AVP ZNF704 CCL25 NXN WFIKKN2 CMIP BLOC1S4 DLX1 CSGALNACT1 SLC67A1 DNAJC22 NTF3 DLL1 CMYA5 PRSS8 SLC22A2 DIMT1 SP8 PLEC SMPDL3B TRIM31 OXGR1 RUNX1T1 HOXC4 MPEG1 ELOVL4 LGALS3BP PRKN HCAR1 SLX9 PCDH8 CDH1 PRKCZ PIGZ
Column: ALZ-22-e71864-s002.xlsx-SupplementaryTableS10-Unnamed_7

Genes (49): DAXX VPS51 ST3GAL4 ANKRD12 FAM20B TBR1 ACY3 PFKL DIP2C ALDH1A3 DLGAP2 SGCE CHRDL2 TCF20 ADIRF GIMAP8 SVBP CYP26C1 SDHAF4 ZIC4 SYCE3 THBS1 AGAP1 MGAT1 SORCS2 KMT5B XKR5 PDE6B PHAX BLCAP ALLC MUC5B MARK3 COL4A1 SLC17A6 HSBP1L1 ZNF497 RHBDD1 NAPRT TAPBP PIWIL2 HOXC8 MEF2A PNPO OTX1 SCAND3 ATF6B RNF39 GLIPR1L2
Column: ALZ-22-e71864-s002.xlsx-SupplementaryTableS11-Unnamed_7

Paper: PMC13602172
